Paper: PMC12708592
Source: Rummagene, which extracts columns of genes from supplementary tables. Genes are given as human symbols even where the study used another organism, and not in the table's order.

Column: DataSheet1.xlsx-Table_S3-Table_S3_Overlapping_targets_of_EDs_and_prostate_cancer
Genes (439): ABCB1 ABL1 ACADM ACAT1 ACHE ADAM17 ADAMTS4 ADH1C ADH5 ADK ADORA1 ADORA2A ADORA3 ADRA2C AHCY AKR1C3 AKT1 AKT2 ALDH1A1 ALDOA ALOX12 ALOX5 ALPL AMD1 AMY1A AMY1B AMY1C AMY2A ANG ANPEP ANXA5 APAF1 APP AR ARF1 ARF4 ARG1 ARG2 ARHGAP1 ARL5A ARSA ATIC ATP4A AURKA AZGP1 BACE1 BAD BAG1 BCAT2 BCL2A1 BCL2L1 BCL2L2 BHMT BLVRB BPI BRAF BST1 BTK C1S CA1 CA5B CA7 CACNA1B CAPN1 CASP3 CASP7 CASP9 CAT CBR1 CCL5 CCND1 CCND3 CCNE1 CCNE2 CCNT1 CCR1 CCR4 CD1A CD209 CDA CDC25B CDC42 CDC7 CDK2 CDK4 CDK5 CDK6 CDK7 CES2 CFB CHRM1 CHRM4 CHRM5 CHRNA3 CLK1 CLK3 CLPP CMA1 CNR2 CRAT CRHR1 CSK CSNK1G2 CSNK2A1 CTDSP1 CTNNA1 CTRC CTSF CTSG CTSK CTSL CTSS CTSV CYP11B1 CYP11B2 CYP17A1 CYP2C19 CYP2C8 CYP2C9 CYP2D6 CYP3A4 DAO DAPK1 DCK DCPS DDX39B DDX6 DHFR DHODH DNMT1 DOT1L DPEP1 DPP4 DPP7 DPP8 DPP9 DRD1 DRD3 DRD4 DTYMK DUSP6 DUT DYRK1A DYRK1B ECE1 EEA1 EGFR EGLN1 EIF4E ELOVL6 EPHB4 EPHX2 ERI1 ESR1 ESR2 ESRRA ESRRG F11 FABP1 FABP6 FDPS FECH FGG FKBP1A FKBP1B FKBP3 FLT1 FNTA G6PD GABRA1 GABRA5 GABRA6 GABRB3 GABRG2 GALE GART GCDH GCGR GLO1 GLTP GM2A GMPR GMPR2 GNPDA1 GP1BA GPBAR1 GPI GPR35 GPR55 GRB2 GRM2 GRM5 GSK3A GSK3B GSR GSTO1 GSTT2B GSTZ1 HADH HAGH HCK HCRTR1 HCRTR2 HDAC1 HDAC2 HDAC3 HDAC4 HDAC6 HDAC8 HEXB HINT1 HK1 HMGCR HMOX1 HNF4A HNF4G HNMT HPRT1 HRAS HRH4 HSD11B2 HSD17B1 HSD17B11 HSD17B3 HSP90AA1 HSP90AB1 HSPA8 HTR5A HTR6 IDO1 IGF1 IGF1R IL2 IMPA1 IMPDH1 INSR ISG20 ITGAL ITK IVD JAK3 KAT2B KCNA5 KCNN4 KIF5B KYAT1 LCK LCN2 LDHB LGALS2 LIPE LTA4H LYZ MAN1B1 MAOA MAP2K1 MAPK1 MAPK10 MAPK11 MAPK14 MAPK8 MAPK9 MAPKAPK2 MAPT MCL1 MDM2 ME2 MEN1 METAP2 MGLL MLYCD MMP12 MMP13 MMP3 MMP7 MMP8 MTAP MTHFD1 MTNR1B NCSTN NDST1 NMNAT1 NMNAT3 NOS2 NOS3 NPBWR1 NQO1 NQO2 NR1H2 NR1H3 NR1I3 NR2E3 NR2F2 NT5M OPRD1 OPRL1 OTC PABPC1 PAK6 PAPSS1 PARP1 PCK1 PCMT1 PCTP PDE10A PDE4B PDE4C PDE7A PDHB PDK2 PDPK1 PGGT1B PIK3CA PIM1 PIM2 PITPNA PKLR PLA2G10 PLAT PLEC PLEKHA4 PLG PLIN1 PMS2 PNP PNPO PPARA PPARD PPCDC PPIA PPP1CA PPP1CC PPP5C PRCP PRDX2 PRDX5 PREP PRKACA PRKCG PRKCQ PROCR PSAP PSENEN PSPH PTAFR PTGDR2 PTGER1 PTGFR PTK2 PTPN1 PTPN11 PTPN2 PTPN22 PTPN7 PTPRC RAB11A RAB5A RAB9A RAC1 RAC2 RAF1 RAN RAP2A RARA REG1A RELA REN RFK RGS4 RGS8 RHOA RNASE4 ROCK1 RORC RPS6KA2 RPS6KA3 RPS6KB1 RXRA RXRB S1PR1 S1PR2 S1PR4 SCN2A SEC14L2 SERPINE1 SETD7 SHBG SHMT1 SIGMAR1 SIRT1 SIRT2 SLC2A1 SLC2A2 SLC2A3 SLC6A9 SNRPA SOAT1 SOD2 SORD SPR SRC SRD5A1 ST14 STAT1 STS SULT1A1 SULT2B1 SYK TACR3 TAP1 TBXAS1 TEK TGFBR1 TGM2 TGM3 THRA THRB TNFRSF1A TNKS2 TPI1 TPSB2 TRAPPC3 TRDMT1 TREM1 TRPV1 TRPV4 TSPO TTPA TYMS UCK2 UMPS VCAM1 VCP VDR VEGFA WARS1 WAS XIAP YARS1

Column: DataSheet1.xlsx-Table_S3-Unnamed_1
Genes (442): ABHD6 ACACB ACSL6 ADAMTS5 ADGRB3 ADGRD2 ADGRL3 ADRA1A ADTRP AFAP1L2 AFF2 AHNAK2 AIF1L AKAP19 ALDH1L2 AMELX AMOT ANGPT1 ANGPTL1 ANKMY2 ANO1 ANO6 ANP32E ANXA13 ANXA9 AOX1 APLF APOBEC3C AQP2 ARHGAP20 ARHGEF40 ARHGEF9 ARL4D ASPA ATP10B ATP13A4 ATP1A4 ATP2B4 B3GNT6 BBX BMERB1 BNC2 BNIP2 C12orf75 C1QTNF1 C20orf202 C22orf23 C5orf34 C8orf88 CALD1 CALM1 CAMK2G CAV1 CAV2 CBX7 CCDC181 CCDC69 CCDC85A CCNI2 CCSER2 CDC42EP3 CDH23 CDHR1 CDIN1 CDK18 CDKL1 CEP112 CEP68 CERK CFL2 CGREF1 CHRDL1 CLCNKB CLDN19 CLDN2 CLIC4 CLIP3 CLIP4 CLU COL2A1 CORO1C CORO2B CRISP1 CRTAC1 CSRNP3 CST2 CST4 CTTNBP2 CYP3A5 CYSLTR2 DAAM2 DBNDD1 DCAF12L1 DCC DCHS2 DEFB132 DENND2B DIXDC1 DMD DMRT2 DNAAF9 DNAJC18 DNM3 DUOX1 DUSP19 DUSP2 EFNB1 EIF4EBP2 ELP3 EMX2 EPCIP EPHA10 EPHB1 EPM2A EPS8 ESRP2 ETNK2 EVA1A EYA4 FAM110C FAM13B FAM167A FAT3 FAXDC2 FBXL7 FBXO30 FCRLB FEM1B FER FERMT2 FILIP1 FKBP15 FN1 FOXQ1 FRMD3 FRMD6 FUT3 G0S2 GATA3 GCNT4 GLDN GLIS3 GNAL GNAO1 GNAZ GNL3 GOLM1 GPD1 GPLD1 GPM6B GPR156 GPR161 GPR22 GPRC5B GPX2 GRAMD1B GSTM3 GUCY2C HECTD2 HOXB2 HOXB3 HOXB4 HOXB5 HOXB6 HOXB7 HOXB8 HOXB9 HOXD3 HOXD4 HS3ST5 HSPA4L ICA1L IL18R1 IL33R INPP5F INSYN2A INSYN2B IQCK IRAK3 ITSN1 JAZF1 JPH4 KANK1 KANK2 KATNAL1 KCNJ1 KCNJ13 KCNJ15 KCNJ16 KCNJ5 KCNQ1 KCNS1 KIRREL3 KLF8 KLHL14 KLHL4 KLHL42 KLHL5 KRT24 L3MBTL4 LAPTM4A LARGE1 LCA5 LCN15 LHX1 LIPG LMO3 LPAR1 LPCAT2 LPIN1 LPL LPP LRP1B LRRC4 LRRC56 LSM11 LURAP1 LVRN LYVE1 MAMDC2 MAMLD1 MAP1A MARCKSL1 MAT2B MBNL1 MCC MCF2 ME1 MECOM MED21 MEF2A MEIS1 MFSD2A MGAM MGAT4C MICALL1 MPPE1 MRO MSRB3 MTMR8 MUC15 MUC6 MYLK NACC2 NAGS NDE1 NDRG2 NDRG4 NECAB1 NEURL1B NFIA NFYB NHS NKAPL NPFFR2 NT5E NYNRIN OGFRL1 OPCML OVCH2 PADI3 PAEP PAK3 PALLD PALM3 PAPPA PAQR5 PAQR7 PAQR8 PARVA PATE1 PATE2 PATE3 PATE4 PAX2 PAX8 PBX1 PCDH7 PCDH9 PCP4L1 PCSK6 PDE1C PDE7B PDGFD PDK4 PDZD8 PDZRN4 PEAK1 PEG3 PGRMC1 PIK3C2G PIP PIP5K1B PIWIL4 PJA1 PLA2G4A PLAAT5 PLAG1 PLBD1 PLEKHA2 PLLP PLS3 PM20D1 PON3 POU2F3 POU3F3 PPARGC1A PPARGC1B PPP1R12A PPP1R12B PPP1R3C PPP2R2B PRDM11 PRDM16 PRICKLE2 PRKG1 PRNP PRR36 PSIP1 PYCR1 QPRT QSOX2 RAB11FIP2 RAB3D RAB9B RAP1A RASAL1 RASL10B RBBP7 RBBP8 RBFOX2 RBMS3 RCBTB2 RGS22 RHBDL3 RHEX RHOBTB2 RIMS3 RMDN2 RNF180 ROCK2 RSPH14 SACK1A SAMD10 SAMD12 SBSPON SCARA3 SEC14L6 SEC16A SEC23A SEMA6D SEMG1 SEMG2 SERPINA5 SGCB SH2D1B SH3PXD2B SIAH3 SIM1 SLC16A12 SLC16A4 SLC18A2 SLC24A4 SLC25A12 SLC25A53 SLC26A3 SLC28A3 SLC2A9 SLC31A2 SLC34A2 SLC39A2 SLC46A2 SLC4A5 SLC8A1 SLCO2A1 SLCO3A1 SLCO4C1 SLMAP SLPI SNAP25 SNPH SORBS1 SOX5 SP6 SPINK13 SPINK2 SPINT3 ST6GALNAC4 STAC STAC2 STK26 STOX2 STX19 SVIL SYNM SYNPO2 SYT8 TACC1 TAF3 TBL1X TEAD1 TES TFAP2B TGFBR3 TLR2 TMEM100 TMEM114 TMEM132C TMEM171 TMEM253 TMEM37 TMLHE TMOD2 TNMD TNS1 TOR1AIP1 TPM1 TRIM61 TRIM9 TRPC1 TRPM3 TRPM5 TSPAN18 TTC28 UGT2B7 ULK3 UNC5B USP44 VCL VWA5B2 WDFY2 WNT9B WWC3 XKRX ZBTB20 ZC2HC1C ZEB2 ZNF154 ZNF185 ZNF483 ZNF846 ZNF90

Column: DataSheet1.xlsx-Table_S3-Unnamed_2
Genes (233): ABCG2 ABO ACE ACP3 ADAM33 ADH1B ADORA2B ADRA2A ADRA2B ADRB3 AGTR1 AHR AK1 AKR1B1 AKR1C1 AKR1C2 ALAD ALB ALDH2 ALDH3A1 ALOX15 APCS APOA2 APOBEC3A APOBEC3G APRT B3GAT1 BCHE BCL2 BCL2L10 BIRC7 BMP2 BMP7 C8G CA12 CA13 CA14 CA2 CA4 CA5A CA6 CA9 CACNA1H CANT1 CASP1 CASR CBS CCNA2 CCNB1 CCND2 CD38 CDK1 CDK5R1 CES1 CFD CHEK1 CHIT1 CHRFAM7A CHRM2 CHRM3 CHRNA4 CHRNA7 CLEC4M CNR1 CPB1 CRABP2 CRYZ CTSB CXCR2 CYP19A1 CYP1A2 DCXR DRD2 DRD5 DUSP3 ELANE EPHA2 ERBB4 F10 F2 F7 FAAH FABP3 FABP4 FABP5 FABP7 FADS1 FCAR FGFR1 FGFR2 FHIT FOLH1 GABRA2 GABRA3 GABRB2 GALR3 GATM GC GCK GRIA2 GRIN2B GRM4 GSTA1 GSTA3 GSTM1 GSTM2 GSTP1 HCAR2 HPN HRH2 HRH3 HSD11B1 HSD17B2 HSPA1A HSPA1B HTR1A HTR1E HTR2A HTR2B HTR2C HTR3A HTR4 HTR7 IMPDH2 ITGA2B ITPKA JAK2 KAT2A KCNA3 KCNMA1 KDR KIF11 KIT LGALS3 LGALS7 LTF MAOB MAP3K8 MAPK12 MET MIF MME MMP1 MMP11 MMP16 MMP2 MMP9 MTNR1A NCS1 NMBR NME2 NNT NOS1 NPY5R NR1H4 NR1I2 NR3C1 NR3C2 OAT P2RX7 PADI4 PAH PDE2A PDE3B PDE4A PDE4D PDE5A PGF PGR PIK3CG PIK3R1 PLA2G1B PLA2G2A PLAU PLIN5 PLK1 PNMT PPARG PRKCA PRKCB PRKCE PRSS2 PTGER2 PTGES PTGIR PTGS1 PTGS2 PYGL RARB RARG RBP4 RET RIPK2 RNASE2 RNASE3 RND3 RORA RXRG S100A9 S1PR3 S1PR5 SCARB1 SCN10A SCN5A SDS SELE SERPINA1 SLC6A2 SLC6A3 SLC6A4 SLC9A1 SRD5A2 SRM SULT1E1 SULT2A1 TAAR1 TACR2 TBXA2R TDO2 TERT TGFB2 TK1 TLR9 TNK2 TNNC1 TPH1 TRPA1 TRPC3 TRPC6 TRPM8 TTR UAP1 ZAP70
